Paper: PMC7933976
Source: Rummagene, which extracts columns of genes from supplementary tables. Genes are given as human symbols even where the study used another organism, and not in the table's order.

Column: JCMM-25-2459-s001.docx-1-Identified_Variants_5
Caption: the proband and showed that the CNV is inherited from the unaffected mother (Figure **S1**)  Supplementary Material  Click here for additional data file
Genes (6): CASKIN2, EPB41L2, NCAN, SYTL2, TANC2, TULP1

Column: JCMM-25-2459-s001.docx-3-Gene
Caption: the proband and showed that the CNV is inherited from the unaffected mother (Figure **S1**)  Supplementary Material  Click here for additional data file
Genes (11): MT-ATP6, MT-ATP8, MT-CO1, MT-CO2, MT-CO3, MT-CYB, MT-ND1, MT-ND2, MT-ND3, MT-ND4, MT-ND5
